Paper: PMC12749275
Source: Rummagene, which extracts columns of genes from supplementary tables. Genes are given as human symbols even where the study used another organism, and not in the table's order.

Column: 41467_2025_66723_MOESM1_ESM.pdf-5-Gene_Symbol
Genes (6): PIGO TMEM8B SERPINI1 MADD C1GALT1 CTNNB1

Column: 41467_2025_66723_MOESM3_ESM.xlsx-Supplementary_Data_12-Supplementary_Data_12_Drug_Repurposing_-_List_of_tested_genes
Genes (40): THSD7B PBX4 OR13J1 RC3H1 ZKSCAN8 ESR1 PGBD1 ANGPT2 MGAT3 EYS ZKSCAN4 ZSCAN16 SLC22A3 LRRC37A PRDM5 ZNF366 CTNNB1 OR4C13 ZNF385D SCAND3 OLA1 PIPOX HIF3A ZSCAN31 MAU2 TBX20 ULK4 ZKSCAN3 SP9 DIAPH3 TENM2 RORB TMEM8B NTNG1 PIGO MEIS2 MADD SERPINI1 RABGAP1L C1GALT1
